Gene lists read by software from the paper's tables and supplementary files (Rummagene). Names were converted to human gene symbols, whatever the organism studied; row order is not kept.

Genes (146): COL5A2, FPR1, AMBP, CYBB, IL2RA, CD247, FCGR3B, APOA1, IGF1, MS4A2, CCL8, COL3A1, FCGR3A, HLA-DRB1, SELP, CD3G, OMD, OSM, HLA-DRA, ITK, LCP2, MYH11, HLA-DRB5, EGR2, GZMA, HLA-DMA, OGN, C9, FGB, FMOD, CCL19, THY1, PLG, ACTG2, CD2, TGFB3, SPARC, F2, FBN1, THBS1, FGA, AHSG, ITGAM, HLA-DQA1, HLA-DPA1, COL1A1, C1R, CCR5, CD36, CTSK, THBS2, S1PR1, FCER1A, HLA-DMB, RGS18, CCL4, IRF8, RGS10, VCAM1, MYLK, CXCR4, VSIG4, CSF1R, CD38, TIMP3, GZMB, C1S, C3, MYL9, MMP9, CD14, CCL2, TIMP1, RGS5, CD28, WNT2, FCGR2A, JAM2, ACTA2, ALB, CCN2, BTK, C1QB, ITGB2, CD3D, RGS1, SAMHD1, NLRP3, PTGS1, LILRB2, CCR7, SPON1, CCR2, ADAMTS1, CD8A, LY96, SERPINC1, CD74, HLA-DQA2, C1QA, IL2RB, FCGR2B, MMP7, MMP2, VWF, NCF4, TLR2, HLA-DPB1, HRG, NCF2, CTSG, ADRB2, PTPRC, APOB, VCAN, FYN, LUM, C1QC, CXCL9, FGG, TYROBP, COL5A1, HLA-B, MX1, PTX3, CCL5, NFATC1, PECAM1, DCN, COL1A2, RGS16, HLA-DQB2, FYB1, CPB2, FGL1, LAMB1, PRKCB, CD19, APOC3, CD34, CASP1, CXCL12, CXCL13, SPON2, CD163, CXCL10
Column: medi-101-e30966-s001.xlsx-Sheet1-Table_S1_Genes_with_the_degree_of_nodes_3_in_PPI_network

Paper: PMC9592409
